Paper: PMC12034786
Source: Rummagene, which extracts columns of genes from supplementary tables. Genes are given as human symbols even where the study used another organism, and not in the table's order.

Column: 41598_2025_Article_99779.nxml-Table_1-Code
Genes (8): BAG6, C6orf47, CLIC1, GPANK1, MSH5, PPT2, PRB3, WHR1
